Paper: PMC9533278 (part 1 of 2)
Source: Rummagene, which extracts columns of genes from supplementary tables. Genes are given as human symbols even where the study used another organism, and not in the table's order.

Column: 41380_2022_1786_MOESM11_ESM.xlsx-Gene_Signatures-Celltype_Signatures_used_to_score_individual_cells_as_seen_in_Figure_5
Caption: organoids exposed to an estimated MOI of 0.3, we then decreased the MOI to 0.**1**  Supplementary Table 1
Genes (818): A2M ABCB4 ABCC4 ABI1 ABL2 ACSL1 ACTB ACTR2 ACY3 ADA2 ADAM17 ADAM28 ADAM9 ADAMTSL4 ADAP2 ADGRE2 ADORA3 ADPGK ADPRH AIF1 AKAP13 AKNA AKR1A1 ALOX5AP ALPK3 ANKRD22 ANKRD44 ANXA5 AOAH AP1B1 APAF1 APBB1IP APOBEC3C APOC1 ARHGAP15 ARHGAP18 ARHGAP25 ARHGAP6 ARHGDIB ARID3B ARID5A ARID5B ARPC1B ARPC2 ARPC5 ARRB2 ARRDC3 ARRDC5 ATF3 ATF6 ATM ATP13A3 ATP1B3 ATP6V0E1 ATP6V1B2 ATP8B4 ATXN1 AXL B2M B3GNT5 B4GALT1 BACH1 BAG3 BATF3 BAZ1A BCAR3 BCAS2 BCAT1 BCL2A1 BHLHE41 BIN2 BLNK BLTP3A BNC2 BRAP BTG3 BTK C1QA C1QB C1QC C3 C3AR1 C5AR1 C5AR2 CALCR CAP1 CAPG CAPNS2 CAPZA1 CAPZB CASP1 CASP10 CASP4 CASS4 CBFB CCL2 CCL20 CCL3 CCL3L3 CCL4 CCL4L1 CCR1 CCR5 CCRL2 CD14 CD163 CD164 CD180 CD226 CD274 CD276 CD300A CD300C CD300E CD300LB CD33 CD37 CD4 CD53 CD55 CD69 CD74 CD80 CD83 CD84 CD86 CD93 CDC42EP3 CDC42SE1 CDCP1 CDK6 CDKN1A CDV3 CEP170 CGAS CH25H CHCHD7 CHD1 CHD7 CHST11 CHST14 CHSY1 CIAO2A CIITA CITED2 CLCN5 CLEC2B CLEC4A CLEC5A CLEC7A CLEC9A CLIC1 CLPB CMKLR1 CMTM3 CMTM6 CMTM7 CNPY3 COL8A2 CORO1A COTL1 CPED1 CPM CPVL CREB3 CREG1 CREM CSF1 CSF1R CSF3R CSNK2A2 CTSB CTSC CTSH CTSL CTSS CTTNBP2NL CX3CR1 CXADR CXCL12 CXCL16 CXCL8 CXCR4 CYBB CYFIP1 CYP19A1 CYP2R1 CYSLTR1 CYTH4 CYTIP CYTL1 DAB2 DAGLB DAPP1 DBI DCLRE1C DCSTAMP DCTD DDX21 DDX39A DDX3Y DENND1C DENND3 DEPDC7 DGKA DHRS3 DHRS9 DIAPH2 DKC1 DNAH1 DNMBP DOCK10 DOCK11 DOCK2 DOCK4 DOCK8 DPYS DR1 DTX3L DUSP5 DUSP6 E2F3 EDEM1 EDN1 EEF1B2 EEIG2 EEPD1 EGR2 EGR3 EHD4 EIF2AK3 EIF3G EIF3L EIF4A3 EIF4E ELF1 ELF4 ELK3 ELL2 ELMO1 EMB EML4 ENPP1 ENTPD4 EPB41L2 ERMAP ESCO1 ETF1 ETS2 EVI2A EVI2B EZR F13A1 FAM135A FAM149A FAM177B FAM91A1 FAS FBP1 FCAR FCER1G FCGBP FCGR1A FCGR2A FCGR3A FCGRT FGD2 FGD4 FGL2 FGR FHOD1 FKBP5 FLT1 FLVCR1 FMN1 FMNL1 FMNL3 FOLR2 FOSL1 FPR1 FPR3 FRMD4A FTL FUT4 FYB1 G0S2 GAB3 GABPB1 GAL3ST4 GASK1B GATM GBP1 GBP2 GCH1 GCNT7 GGTA1 GIMAP4 GIMAP7 GIMAP8 GIT2 GLDN GLIPR1 GLRX GM2A GMEB1 GMFG GNA13 GNAI3 GNB4 GNL2 GPR160 GPR183 GPR34 GPR84 GPRIN3 GPX1 GRN GSAP GSN GSTM1 GTPBP4 HAVCR2 HCCS HCK HCLS1 HENMT1 HEXB HIF1A HIVEP3 HK2 HLA-B HLA-DMA HLA-DMB HLA-DPA1 HLA-DPB1 HLA-DQA1 HLA-DRA HLA-DRB1 HLA-E HOMER1 HPGDS HPS3 HS3ST1 HS3ST4 HS6ST1 HSPA6 ID2 IFI16 IFI44L IFNGR1 IFNGR2 IGSF10 IGSF6 IKZF1 IL10 IL10RA IL13RA1 IL16 IL18 IL1A IL1B IL1RAP IL1RN IL4R IL6R IL6ST INHBA INPP5D IPCEF1 IRAG2 IRAK2 IRAK3 IRF5 IRF8 ISG20L2 ITGA5 ITGAL ITGAM ITGAX ITGB2 ITGB5 ITPR2 ITPRIP JAZF1 JDP2 JMJD6 KBTBD8 KCNMB1 KCNQ3 KCTD12 KDM6B KDM7A KLF10 KLF3 KLF6 KLHL6 KYNU LAPTM5 LAT2 LCP1 LCP2 LGMN LHFPL2 LILRB4 LIMS1 LIPA LITAF LONRF3 LPAR5 LPAR6 LPCAT2 LPIN2 LPL LPXN LRRFIP1 LRRK1 LST1 LUZP1 LY86 LY96 LYN LYPLA1 LYST LYVE1 LYZ MAF MAFB MAGT1 MALT1 MAML2 MAN1A1 MAP2K3 MAP3K8 MARCKS MASTL MAT2A MB21D2 MBD4 MBNL1 MCL1 MCM9 MDM2 MED12L MEF2A MEF2C MERTK METAP1 MFSD1 MFSD2A MGAT1 MGAT4A MGST2 MICAL1 MILR1 MIOS MIS18BP1 MITF MKNK1 MLXIPL MMP19 MMRN1 MNDA MOB1A MOB3A MPEG1 MPP1 MR1 MRC1 MS4A14 MS4A4A MS4A6A MS4A7 MSN MSR1 MTHFD1L MTHFD2 MX2 MYC MYD88 MYH9 MYL12A MYLIP MYO1E MYO1F MYO7A MYO9B MYOF N4BP2 NAA15 NAB2 NABP1 NAGA NAMPT NCF2 NCKAP1L NCOA4 NEDD9 NFATC2 NFKB1 NFKBID NFKBIZ NKX3-1 NLRP3 NLRP4 NPC2 NPL NR4A2 NR4A3 NRBF2 NRP2 NRROS NUAK1 NUP54 OAS1 OGFRL1 OLFML2B OLFML3 OLR1 OS9 OSBPL11 OSM OTUD1 OTULINL P2RX4 P2RX7 P2RY12 P2RY13 P4HA1 PABPC1 PACSIN2 PAG1 PALD1 PANX1 PARN PARP14 PARP4 PARVG PBDC1 PDE3B PDGFB PDK3 PDK4 PDPN PEAK1 PECAM1 PELI1 PGM2 PGM5 PHC2 PIK3AP1 PIK3CG PIK3R1 PIK3R5 PILRA PLA2G4A PLAU PLAUR PLCB2 PLEK PLEKHO1 PLEKHO2 PLIN2 PLK3 PLSCR1 PLVAP PLXDC2 PMAIP1 PMM2 PMS1 PNP POU2F2 PPARG PRDM1 PRKAB1 PRKCH PRRG4 PRXL2C PTAFR PTGER4 PTGS1 PTGS2 PTPN6 PTPRC PTPRE PTPRO RAB31 RAB32 RAB39A RAB7B RANBP2 RAP1A RAP2B RAPGEF2 RASGEF1B RASGRP3 RASSF2 RASSF3 RASSF5 RBM47 RCBTB2 RCOR1 REL RGS1 RGS10 RGS18 RHBDF2 RHEB RHOG RHOH RIN2 RIN3 RIPK2 RNASE6 RNASET2 RNF122 RNF135 RNF144B RNF145 RNF149 RNF168 RNPEP ROCK1 RPA2 RPS11 RPS16 RPS19 RPS2 RPS6KA1 RPS6KA3 RREB1 RRM2B RTTN RUBCNL RUNX1 RUNX2 S100A11 SAMD9L SAMSN1 SAT1 SCAMP2 SCIMP SCIN SDCBP SELPLG SERPINA1 SERPINB9 SERPINE1 SERPINF1 SFMBT2 SGK1 SGPP1 SH2B3 SH3BP2 SH3TC1 SIDT1 SIGLEC10 SIGLEC14 SIGLEC8 SIGLEC9 SIPA1L2 SKAP2 SKIL SLA SLC11A1 SLC12A6 SLC15A4 SLC16A3 SLC1A5 SLC25A25 SLC25A37 SLC26A2 SLC2A5 SLC2A9 SLC35A3 SLC39A10 SLC4A7 SLC7A7 SLC7A8 SLC9A9 SLCO2B1 SMAD3 SMAP2 SNX29 SNX9 SOAT1 SOCS6 SORL1 SP100 SP140 SP140L SP3 SPATA13 SPHK1 SPP1 SPRED1 SPRY1 SPRY2 SPTLC2 SRGAP1 SRGAP2 SRGAP2B SRGAP2C SRGN SSH1 ST6GAL1 ST8SIA4 STAMBPL1 STAT6 STK10 STK17B STK24 STK38L STK4 STX11 SUCNR1 SUSD3 SUSD6 SWAP70 SYAP1 SYK SYNDIG1 SYTL3 TAF2 TAGAP TAL1 TAMALIN TBK1 TBXAS1 TCOF1 TENT5A TFEC TFRC TGFBR1 TGFBR2 THBD THEMIS2 TIPE3 TLN2 TLNRD1 TLR1 TLR10 TLR2 TLR3 TLR4 TLR5 TLR6 TLR7 TM6SF1 TMED5 TMEM106A TMEM156 TMEM176B TMEM39A TMEM52B TMEM71 TMSB4X TNFAIP3 TNFRSF10A TNFRSF10B TNFRSF10D TNFRSF11A TNFRSF13C TNFRSF1B TNFRSF21 TNFSF15 TNFSF18 TNFSF8 TPD52L2 TPM3 TPT1 TRA2B TREM1 TREM2 TRIB1 TRIM22 TRIM38 TSPYL5 TSR1 TUT7 TXLNB TYROBP UBA7 UBAC2 UBASH3B UCP2 UGCG USP15 USP53 USP6NL UTP14A VAMP8 VASH1 VHL VMP1 VSIG4 WASF2 WDFY4 WDR91 WNT5A XIRP1 YTHDF2 ZBTB1 ZC3HAV1 ZFHX3 ZFP36L1 ZFP36L2 ZNF12 ZNF143 ZNF217 ZNF267 ZNF3 ZNF335 ZNF490 ZNF700 ZNF708 ZNFX1 ZNG1B ZNRF2

Column: 41380_2022_1786_MOESM11_ESM.xlsx-Gene_Signatures-Unnamed_1
Caption: organoids exposed to an estimated MOI of 0.3, we then decreased the MOI to 0.**1**  Supplementary Table 1
Genes (725): A2M AANAT ABCA1 ABCB4 ABCC4 ABHD15 ABI3 ACKR2 ACP3 ACRBP ACSM5 ADA2 ADAM28 ADAMTSL4 ADAP2 ADCY7 ADGRE2 ADGRG5 ADORA3 ADPGK ADPRH ADRB2 AGAP5 ALOX5 ALOX5AP ALPK1 ANG ANKRD22 ANKRD44 ANXA2R AOAH APBB1IP APOBEC3C APOBEC3F APOBEC3G APOBR APOC2 APOC4 ARHGAP15 ARHGAP25 ARHGAP27 ARHGAP30 ARHGAP4 ARHGAP9 ARID3A ARL11 ARL5C ARRDC5 ASGR2 ASXL2 ATM ATP11C ATP7A ATP8B4 B3GNT5 B4GALT1 BACH1 BCL2A1 BCO2 BHLHE41 BIN2 BLNK BMF BMP2K BNC2 BTAF1 BTBD19 BTK C16orf54 C19orf38 C1QA C1QB C1QC C1orf162 C2 C3 C3AR1 C5AR1 C5AR2 C5orf58 CABP4 CACNA2D4 CAPNS2 CARD11 CARD14 CARD6 CARD9 CASP1 CASP10 CASP4 CASP8 CASS4 CC2D2B CCDC134 CCDC18 CCDC200 CCDC88B CCL20 CCL3 CCL3L1 CCL3L3 CCL4 CCL4L1 CCL4L2 CCR1 CCR5 CCRL2 CD14 CD180 CD1D CD226 CD274 CD300A CD300C CD300LB CD300LF CD33 CD37 CD4 CD53 CD58 CD68 CD69 CD83 CD84 CD86 CD93 CDCP1 CEACAM21 CEBPA CEP135 CEP295NL CFAP74 CGAS CH25H CHEK2 CIITA CIMAP1B CISH CLCN5 CLDN7 CLEC17A CLEC19A CLEC2D CLEC4A CLEC5A CLEC7A CMKLR1 CMTM6 CMTM7 CNTRL COL8A2 COLGALT1 CPED1 CPVL CREB3L2 CSF1R CSF2RB CSF3R CTLA4 CTSC CTSS CX3CR1 CXCL16 CXCL8 CYBB CYFIP1 CYP2S1 CYSLTR1 CYTH4 CYTIP CYTL1 DAB2 DAPP1 DDI2 DDX60L DEF6 DENND1C DENND2D DENND3 DHRS9 DIAPH2 DISP1 DLEC1 DOCK11 DOCK2 DOCK8 DOK3 DPEP2 DPP4 DPYS DSC2 DYNLT4 DZIP1L EBI3 EBLN2 EDA2R EGR2 ELF1 ELF4 EMB EML4 EPSTI1 ERAP2 ERN1 ERP27 EVI2B F2RL1 FAM111A FAM177B FANCD2 FBP1 FCAR FCGBP FCGR1A FCGR2A FCGR2C FCGR3A FCGR3B FERMT3 FFAR4 FGD2 FGD3 FGF20 FGL1 FGL2 FHOD1 FIRRM FKBP5 FMNL3 FMO4 FOLR2 FOSB FPR1 FPR2 FRRS1 FUT4 FYB1 GAB3 GAL3ST4 GALNT4 GAPT GBGT1 GCNT2 GHRL GIMAP2 GIMAP8 GLIPR1 GMIP GNGT2 GPR132 GPR160 GPR183 GPR34 GPR65 GPR84 GPRIN3 H2AC20 H2AC21 H2AC7 H2AC8 H2BC18 H3C4 H4C5 HACD4 HAMP HAVCR1 HAVCR2 HCK HCLS1 HELB HFE HHEX HK2 HK3 HLA-DMA HLA-DMB HLA-DOA HLA-DPA1 HLA-DQA1 HLA-DQB1 HLA-DRA HLA-DRB1 HLA-DRB5 HLX HMOX1 HPGDS HPSE HSPA1B HSPA6 HTR2B IER3 IER5 IFI16 IFI30 IFNGR1 IFNLR1 IGF2BP3 IGSF10 IGSF6 IKBIP IKBKE IKZF1 IL10 IL10RA IL12RB1 IL13RA1 IL15RA IL16 IL17RA IL18 IL1A IL1B IL1RAP IL1RN IL2RG IL4I1 IL4R IL6R INKA1 INPP5D IRAG2 IRAK2 IRAK3 IRF5 IRF8 ITGA9 ITGAL ITGAM ITGAX ITGB2 ITGB3 ITGB7 ITPRIPL1 ITPRIPL2 JAK2 JAK3 KANTR KBTBD12 KBTBD8 KCNE3 KCNJ5 KCNK13 KCNK6 KCNMB1 KCNQ1 KCTD12 KLHL6 KYNU LAIR1 LAPTM5 LAT2 LCP1 LCP2 LHFPL2 LILRA1 LILRA2 LILRA4 LILRA6 LILRB1 LILRB2 LILRB3 LILRB4 LIPC LIPG LMNTD2 LNPEP LPAR2 LPAR5 LPAR6 LPCAT2 LRCH1 LRCH3 LRRC25 LRRK1 LTB4R LTB4R2 LY75 LY86 LY96 LYL1 LYVE1 LYZ M1AP MAF MAMDC2 MAML3 MAP3K8 MAP4K1 MERTK MGAT4A MICB MILR1 MIS18BP1 MISFA MKNK1 MLKL MMP14 MMRN1 MNDA MPEG1 MR1 MRC1 MRC2 MS4A14 MS4A4A MS4A6A MS4A7 MSH5 MSLN MSR1 MX2 MYC MYO1F MYO1G MYO7A MYOF N4BP2 NABP1 NAGA NAIP NBPF8 NCF1 NCF2 NCF4 NCKAP1L NCMAP NFAM1 NFATC2 NFKBID NFKBIZ NHLRC2 NIBAN1 NLRC4 NLRC5 NLRP1 NLRP3 NPL NRROS NUAK2 OAS1 OLFML2B OLFML3 OLR1 OR52N4 OSCAR OSM OTUD1 OTULINL OXER1 P2RY12 P2RY13 P2RY6 P3H2 PAG1 PALD1 PARP14 PARP15 PARVG PATL2 PCED1B PDCD1LG2 PDE3B PEAK3 PIK3AP1 PIK3CG PIK3R5 PIK3R6 PLA2G4A PLA2G7 PLAC8 PLAG1 PLAU PLAUR PLBD1 PLCB2 PLCG2 PLD1 PLD4 PLEK PLK3 PLVAP PLXDC2 POC1B-GALNT4 POMK PPP1R3B PRAM1 PRDM1 PROX2 PRRG4 PSTPIP2 PTAFR PTCRA PTGER4 PTGS1 PTGS2 PTPN6 PTPRC PTPRJ PUS10 PYGL RAB38 RAB39A RAPGEF6 RASAL3 RASGRP4 RASSF10 RBM47 RCN3 REEP4 REL RESF1 RGL3 RGS1 RGS18 RGS2 RHBDF2 RHOH RIPK3 RNASE2 RNASE3 RNASE6 RNASET2 RNF122 RNF125 RNF149 RNF213 RNFT1 RPGRIP1 RPS6KA1 RREB1 RTTN RUBCNL RUNX1 RUNX2 RYR1 S100Z SAMD9 SAMD9L SAMSN1 SASH3 SCIMP SCIN SELL SELPLG SERPINA1 SERPINB9 SERPINF2 SFMBT2 SFT2D2 SFXN2 SGK1 SH2B3 SH3TC1 SIGLEC10 SIGLEC11 SIGLEC14 SIGLEC16 SIGLEC5 SIGLEC7 SIGLEC8 SIGLEC9 SINHCAF SIRPB1 SIRPB2 SKIL SLA SLC11A1 SLC16A3 SLC16A5 SLC17A9 SLC1A5 SLC2A5 SLC2A9 SLC37A2 SLC4A7 SLC60A2 SLC67A1 SLC7A7 SLCO2B1 SLFN12 SMIM35 SNX20 SOAT1 SOCS6 SORL1 SOWAHD SP100 SP110 SP140 SP140L SPATA13 SPI1 SPN SPNS3 SPP1 SPPL2A SPTLC3 SRGAP2B SSH2 ST14 ST6GAL1 ST8SIA4 STAB1 STAMBPL1 STARD5 STAT5A STEAP3 STING1 STK26 STX11 STXBP2 SUCNR1 SUMO4 SUSD3 SUSD6 SYK SYT6 SYTL3 TAGAP TAL1 TAS2R5 TASL TBC1D2B TBX19 TBXAS1 TCIRG1 TENT5A TEP1 TFCP2L1 TFEC TGFBR1 TGFBR2 THEMIS2 TIFA TIGD4 TIMM23B TLDC2 TLR1 TLR10 TLR2 TLR3 TLR4 TLR5 TLR6 TLR7 TLR8 TMC8 TMEM106A TMEM119 TMEM150B TMEM154 TMEM156 TMEM236 TMEM255B TMEM273 TMEM52B TMEM86A TMIGD2 TMIGD3 TMPPE TNF TNFAIP3 TNFRSF10A TNFRSF10B TNFRSF10C TNFRSF10D TNFRSF11A TNFRSF12A TNFRSF13C TNFRSF1B TNFSF13B TNFSF18 TNFSF8 TOR4A TRAF3IP3 TREM2 TREML1 TRIM22 TRIM34 TRIM38 TRIM6-TRIM34 TSSK4 TTF2 TUT7 TVP23C TYMP UBA7 UHRF1 UNC93B1 USP53 USP6 VAV1 VENTX VNN2 VSIG4 WAS WDFY4 WNT2B WNT5A XIRP1 ZBTB26 ZBTB37 ZC3H12A ZC3H12D ZFHX3 ZFP36L2 ZMYND15 ZNF100 ZNF121 ZNF124 ZNF141 ZNF217 ZNF267 ZNF460 ZNF600 ZNF660 ZNF808 ZNF816 ZNF816-ZNF321P ZNF846 ZNF85 ZNF888 ZNF90 ZNRF2

Column: 41380_2022_1786_MOESM11_ESM.xlsx-Gene_Signatures-Unnamed_2
Caption: organoids exposed to an estimated MOI of 0.3, we then decreased the MOI to 0.**1**  Supplementary Table 1
Genes (872): A2ML1 AADAT AASDH AASS ABAT ABCC8 ABCC9 ABCD2 ABHD3 ABLIM1 ACAA2 ACACB ACADVL ACBD7 ACKR3 ACO2 ACOT11 ACOX2 ACP6 ACSBG1 ACSL6 ACSS1 ACSS3 ADCY2 ADCY8 ADCYAP1R1 ADD1 ADD3 ADGRA3 ADGRB3 ADGRG1 ADGRL3 ADGRV1 ADHFE1 ADI1 ADORA2B ADRB1 AEBP1 AGFG2 AGL AGT AHCYL1 AHCYL2 AHNAK AIFM3 AK4 ALDH1A1 ALDH1L1 ALDH2 ALDH4A1 ALDH6A1 ALDH7A1 ALDH9A1 ALDOC AMER2 AMOT ANGPTL4 ANK2 ANKDD1A ANKFN1 ANKRD45 ANO5 ANOS1 APC APCDD1 APEH APLNR APOE APPL2 AQP4 ARHGAP31 ARHGAP32 ARHGAP5 ARHGEF12 ARHGEF26 ARHGEF4 ARHGEF6 ARL6IP6 ARNT2 ARRB1 ASAP2 ASAP3 ASF1A ASPH ASPNAT ASRGL1 ASTN1 ASTN2 ATIC ATP13A4 ATP13A5 ATP1A2 ATP1B2 ATP8B2 AUTS2 AXL B3GALT1 BAALC BBOX1 BBS2 BCAN BCKDHB BCL2 BDH2 BHMT2 BMP2K BMP7 BMPR1B BOC BRINP1 BRINP2 BRINP3 C1S C5 CA12 CA8 CABLES1 CACHD1 CACNB2 CADM1 CADM3 CAMK2G CAMKMT CAPN2 CARMIL1 CAT CBR1 CCDC163 CCDC191 CCN1 CD109 CD38 CDC42EP4 CDH10 CDH2 CDH20 CDH4 CDHR3 CDO1 CDS1 CERS1 CFAP70 CGNL1 CGRRF1 CHDH CHI3L1 CHL1 CHN1 CHPT1 CHRDL1 CHRNB1 CHST1 CHST10 CIART CKB CLDN10 CLDN12 CLIP4 CLU CMYA5 CNN3 CNTFR CNTN1 CNTNAP3 COL11A1 COL16A1 COL28A1 COL5A3 COQ10A COQ9 CPE CPNE6 CPT1A CRB1 CRYAB CRYL1 CRYZ CSGALNACT1 CSPG5 CSRP1 CST3 CTDSPL CTH CTNNA2 CTNND2 CTSH CTXND1 CUBN CXCL14 CXCL2 CXCL5 CYB5B CYBRD1 CYFIP2 CYP2J2 CYP46A1 CYP4F11 CYP4V2 CYSTM1 DAAM2 DAG1 DAPK1 DCHS2 DCLK2 DCUN1D1 DCXR DDAH1 DDIT4L DDR2 DDX25 DECR1 DGKG DHRS3 DHTKD1 DIO2 DKK3 DLC1 DNAAF5 DNAH7 DOCK7 DOK5 DPF3 DPY19L3 DPYSL3 DRC11 DRC4 DST DTNA DTX1 DYNC2H1 ECHDC2 EDNRB EEF2K EFEMP1 EFHC2 EFNA5 EFR3B EGFR EGLN3 EHHADH EIF4EBP2 ELMO2 ELOVL2 EMX2 ENHO ENKUR ENO1 ENPP5 ENTREP1 EPHA4 EPHB1 EPHX1 EPHX2 EPS15L1 ERBB2 ERBB4 ERLIN2 ESRRG ETNPPL EYA1 EYA2 EZR F3 F8 FADS2 FAH FAM107A FAM167A FAM168A FAM171A1 FAM171B FAM181B FAM184A FAM217B FAM227A FARP1 FAS FAT1 FAT3 FBLN1 FBXL7 FBXO2 FERMT2 FEZF2 FGD6 FGF2 FGFR2 FGFR3 FIBIN FJX1 FKBP9 FLRT2 FMN2 FNBP1 FOXG1 FOXO1 FOXRED2 FREM2 FRMPD2 FSIP2 FSTL1 FUT9 FYN FZD4 FZD7 FZD8 GABBR1 GABRA2 GABRA4 GABRB1 GABRG1 GALC GAN GAREM2 GARIN1A GARNL3 GASK1A GATM GDPD2 GEM GFAP GFRA1 GJA1 GJB6 GLB1 GLDC GLI2 GLI3 GLIS3 GLUD1 GLUD2 GLUL GNA14 GNAO1 GNG12 GOLIM4 GPAM GPC4 GPC5 GPD2 GPM6A GPM6B GPR143 GPR171 GPR19 GPR37L1 GPR75 GPRC5B GPT2 GRAMD1B GRAMD1C GRAMD2B GREB1 GRIN2C GRINA GRM3 GSTM5 HACD3 HAP1 HARBI1 HEPACAM HEPH HERPUD2 HES1 HEY1 HGF HHATL HHIPL1 HIF3A HILPDA HKDC1 HOPX HPR HPSE2 HRH1 HS2ST1 HSD17B6 HSDL2 HSPB8 HTRA1 ID4 IDH2 IFITM3 IFT27 IFT43 IFT70A IGDCC4 IGFBP7 IGSF1 IGSF11 IL17D IL17RB IL33 ILDR2 INHBB INTU IRAG1 ITGA6 ITGA7 ITGAV ITGB4 ITGB8 ITM2C ITPKB ITPR2 JAKMIP2 KALRN KATNAL2 KCNA2 KCNJ10 KCNJ16 KCNN3 KCTD15 KCTD21 KCTD6 KIAA0319 KIAA1671 KIAA1755 KIAA1958 KIF1A KIF21A KLF15 KLKB1 KNDC1 LAMA1 LAMB2 LANCL2 LDHB LDHD LETM1 LFNG LGALS3 LGI1 LGI4 LGR4 LHX2 LIFR LIX1 LMO3 LONRF2 LPIN1 LRAT LRIG1 LRP1 LRP1B LRP4 LRRC3B LRRC75A LRRC8A LRRN3 LRTOMT LSAMP LTBP1 MACF1 MAGI2 MAOA MAOB MAPK10 MAPK4 MAPKAPK3 MASP1 MAST4 MBNL3 MCC MCCC2 ME1 MEGF10 MEGF9 MEIS2 MERTK MFAP3L MFGE8 MGAT4C MGLL MGST1 MID1 MINK1 MLC1 MMD2 MOCS1 MOK MOXD1 MRAS MRO MROH7 MSI2 MT1E MT1F MT1G MT1M MT1X MT2A MT3 MTARC2 MTHFD1 MTM1 MTMR1 MTSS2 MYBPC1 MYH15 MYLK MYO10 MYOM1 MYORG NACC2 NADK2 NAV2 NBPF14 NBPF19 NBPF26 NCAM1 NCAN NDP NDRG2 NDRG4 NEBL NEK1 NEK11 NEK6 NEO1 NFATC4 NFIA NHERF1 NHS NHSL1 NINL NKAIN3 NKAIN4 NLGN3 NOTCH2 NPAS3 NPFFR1 NPNT NQO1 NR1D1 NR2E1 NR2F1 NRBP2 NRCAM NRG3 NRP1 NRXN1 NT5E NTM NTRK2 NTRK3 NTSR2 NWD1 OAF OLFM2 OMG OPHN1 OSBPL11 OXTR P2RY1 PAICS PALLD PAMR1 PAPLN PAQR6 PAQR8 PARD3 PARD3B PARP3 PARVA PAX6 PBXIP1 PCDH17 PCDH9 PCDHB5 PCDHGA10 PCDHGA2 PCDHGA3 PCDHGC3 PCSK5 PCYT1B PDE4D PDE4DIP PDE7B PDGFRB PDLIM3 PDLIM5 PEX11A PEX12 PFKFB2 PFKFB3 PFKM PFKP PGM1 PHF21B PHGDH PHKA1 PHLPP1 PHYHD1 PI15 PIK3C2A PIPOX PIR PITPNC1 PLA2G5 PLCB1 PLCD1 PLCG1 PLD2 PLEKHA6 PLEKHA7 PLEKHB1 PLEKHG1 PLEKHO2 PLIN1 PLIN5 PLOD2 PLPP3 PLSCR4 PLTP PLXNB1 PMP2 PMP22 PNPLA7 POFUT3 PON2 PON3 POU2AF3 POU2F1 POU3F2 POU3F3 PPARA PPARGC1A PPP1R1B PPP1R3C PPP2R2B PPP2R2C PPP2R5A PRCP PRDM16 PRDM5 PRDX2 PRDX6 PRELP PREX2 PRKCA PRKD1 PRKG1 PRODH PRSS35 PRXL2A PSAT1 PSD2 PTAR1 PTCH1 PTCHD1 PTGDS PTN PTPN13 PTPRF PTPRG PTPRS PTPRZ1 PYGB PYGM RAB30 RAB31 RAB34 RAB6B RALGAPA2 RAMP1 RANBP3L RAPGEF3 RASSF4 RAVER2 REPS1 RFTN2 RFX2 RFX4 RGN RGR RGS20 RHOBTB3 RHOJ RHPN2 RIDA RLBP1 RND1 RNF170 RNF182 RNF43 RORA RORB RPE65 RYR3 S100A13 S100A16 S100B S1PR1 SALL2 SASH1 SCARA3 SCD5 SCG3 SCRG1 SDC2 SDC3 SDC4 SDS SEC14L2 SEL1L3 SELENBP1 SEMA3D SEMA4A SEMA4B SEPTIN3 SERPINE2 SESN3 SFXN5 SGCD SH3BP2 SH3PXD2B SHROOM3 SIRAL1 SIRPA SLC13A3 SLC13A5 SLC14A1 SLC15A2 SLC16A9 SLC18B1 SLC1A2 SLC1A3 SLC1A4 SLC25A18 SLC25A20 SLC25A33 SLC25A48 SLC25A53 SLC27A1 SLC2A10 SLC2A12 SLC2A4 SLC30A10 SLC35D4 SLC35H1 SLC38A3 SLC39A11 SLC39A12 SLC3A2 SLC41A3 SLC44A2 SLC44A3 SLC48A1 SLC4A4 SLC6A1 SLC6A11 SLC7A10 SLC7A11 SLC7A2 SLCO1C1 SLITRK2 SMO SMOX SNCAIP SNTA1 SORBS1 SORCS2 SOX2 SOX21 SOX5 SOX9 SPARCL1 SPON1 SPX SREBF1 SRGAP3 SRI SRPX2 SSPN SSX2IP STEAP2 STK33 STON2 STOX1 STRIP2 SUOX SYBU SYCP3 SYNE1 SYT11 SYT9 SYTL4 TBL1X TCF7L2 TEAD1 TECR TENM2 TET1 TEX15 TFAP2C TGFB2 TGFBR3 THBS3 THSD1 TKT TLCD1 TLCD4 TLCD5 TLE1 TLR4 TMED8 TMEM132B TMEM150C TMEM164 TMEM220 TMEM229A TMEM47 TMEM9 TMEM94 TMOD2 TMPRSS3 TMPRSS5 TMT1A TNIK TNS3 TOM1L2 TOX TP53BP2 TPCN1 TPD52L1 TPP1 TRIL TRIM9 TRPM3 TRPS1 TSPAN7 TSPOAP1 TST TTLL4 TTPA TTYH1 TUBB2A TUBB2B TULP3 UNG UQCRC1 USP40 VAV3 VEGFA VIM WASF3 WBP2NL WDR17 WDR49 WDR6 WFS1 WIF1 WNT7B WWC1 YAP1 ZFHX4 ZFP2 ZFYVE21 ZHX3 ZIC2 ZIC5 ZNF285 ZNF334 ZNF404 ZNF423 ZNF516 ZNF521 ZNF671 ZNF680 ZNF827 ZNF98

Column: 41380_2022_1786_MOESM11_ESM.xlsx-Gene_Signatures-Unnamed_4
Caption: organoids exposed to an estimated MOI of 0.3, we then decreased the MOI to 0.**1**  Supplementary Table 1
Genes (901): AASDHPPT ABAT ABCA5 ABCA6 ABI3BP ABTB3 ACOT7 ACSL6 ADAM22 ADAM23 ADAMTS6 ADARB2 ADCY1 ADCY2 ADCYAP1R1 ADD2 ADGRA1 ADGRB3 ADGRL2 ADRA2A AFF2 AHI1 AJAP1 AK5 AKAP6 AKR1C2 ALDH1L2 AMER3 AMPH ANK1 ANK2 ANK3 ANKRD18B ANKRD26 ANKRD30B ANKRD36B ANKRD46 ANKRD55 ANKS1B ANO3 ANO4 AP1S2 AP3B2 AP3M2 ARHGAP20 ARHGAP28 ARHGAP36 ARHGAP44 ARHGEF3 ARK2C ARL4C ARNT2 ARPP21 ARX ASAH2B ASIC2 ASNS ASXL3 ATCAY ATP1A3 ATP1B1 ATP2B1 ATP2B2 ATP2B3 ATP5IF1 ATP6V1A ATP8A2 ATRNL1 B3GALNT1 B3GALT1 B3GALT2 B4GALT6 B4GAT1 BAG4 BASP1 BCL11A BCL11B BEND4 BEND6 BEX1 BEX2 BEX3 BEX5 BICDL1 BMAL2 BSN BTBD8 CACNA1A CACNA1B CACNA1C CACNA1D CACNA1E CACNA2D1 CACNA2D3 CACNB4 CACNG2 CACNG3 CACNG8 CADM3 CADPS CALB1 CALB2 CALM3 CALN1 CAMK1G CAMK2A CAMK2B CAMK4 CAMKV CAMTA1 CAP2 CBLN2 CBLN4 CCDC184 CCK CCNA1 CCSAP CCSER1 CD200 CD24 CDH10 CDH12 CDH13 CDH18 CDH7 CDH8 CDH9 CDK14 CDK5R1 CDKL2 CDKL5 CDO1 CDS1 CELF4 CES4A CFAP36 CHD5 CHGB CHL1 CHN1 CHRM2 CHRM3 CHRNA2 CHRNA6 CISD1 CIT CKMT1A CKMT1B CLIP3 CLSTN1 CLSTN2 CLVS1 CLVS2 CNKSR2 CNNM1 CNR1 CNRIP1 CNTN1 CNTN3 CNTN4 CNTN5 CNTNAP2 CNTNAP4 CNTNAP5 COCH COL11A1 COL12A1 COL19A1 COL21A1 COL25A1 CORO6 CPEB3 CPLX2 CPNE4 CPNE6 CRACD CREG2 CRH CRHBP CRMP1 CRYM CSMD1 CSMD3 CSRNP3 CXCL14 CXXC4 CYFIP2 CYP4X1 DAB1 DACH2 DAPK1 DCC DCLK1 DCX DDX25 DGKB DGKE DGKI DIRAS2 DIRAS3 DISP2 DKK3 DLG3 DLGAP1 DLX1 DLX2 DLX5 DLX6 DNAH6 DNAJC12 DNAJC6 DNER DNM1 DOCK3 DOK6 DPP10 DPP6 DRP2 DSTYK DUSP26 DYNC1I1 ECE2 EFNA5 EFNB3 EGFL6 EIF4E3 ELAPOR1 ELAVL2 ELAVL4 ELMOD1 ELOVL4 EML5 ENC1 ENO2 ENTPD3 EPB41L1 EPB41L3 EPB41L4B EPDR1 EPHA3 EPHA4 EPHA5 EPHA6 EPHA7 ERBB4 ERC2 ERICH3 EYA4 FABP3 FAIM2 FAM110B FAM133A FAM135B FAM169A FAM216A FAM78B FAM81A FAR2 FAT3 FAT4 FAXC FBN1 FBXL2 FBXO16 FGF12 FGF13 FGF14 FGF9 FHOD3 FLRT3 FNDC5 FOXG1 FRAS1 FREM1 FRMPD3 FRMPD4 FRRS1L FRY FSTL5 FUT9 FXYD6 FZD3 GABBR2 GABRA1 GABRA2 GABRA3 GABRA4 GABRA5 GABRB1 GABRB2 GABRB3 GABRG2 GABRG3 GAD1 GAD2 GALNT13 GALNT17 GALNT8 GALNTL6 GAP43 GDA GDAP1 GFOD1 GLRA2 GLRA3 GLRB GLS GMCL1 GNAL GNB5 GNG2 GNG3 GNG4 GOLGA8B GOT1 GOT2 GPHN GPLD1 GPM6A GPR12 GPR137C GPR149 GPR158 GPR176 GPR22 GPR83 GPRASP1 GPRASP2 GPRASP3 GRB14 GREM2 GRIA1 GRIA2 GRIA3 GRIA4 GRIK1 GRIK2 GRIN2A GRIN2B GRIN3A GRIP1 GRIP2 GRK3 GRM1 GRM5 GRM7 GRPR GSTA4 GUCY1A2 GUCY1B1 GULP1 HAPLN1 HCN1 HDAC9 HECW2 HLF HMGB3 HMGCLL1 HOMER2 HOOK1 HPCAL4 HPRT1 HRK HS6ST3 HSPA12A HSPA4L HSPB3 HTR2A HTR2C HTR5A HUNK ICA1 ICA1L IGF1 IGFBP5 IGFL4 IGSF3 IL1RAPL1 INA INPP4B INPP5F IQCJ-SCHIP1 ITGA8 ITPR1 JAKMIP1 JAKMIP2 JPH1 JPH4 KALRN KAZN KCNA1 KCNA3 KCNA4 KCNB1 KCNC1 KCNC2 KCND2 KCND3 KCNH5 KCNH7 KCNIP1 KCNIP2 KCNIP4 KCNJ3 KCNJ6 KCNK1 KCNMA1 KCNN2 KCNQ5 KCNT2 KCTD16 KCTD8 KHDRBS2 KIAA0319 KIAA1217 KIAA1549L KIF21A KIF3A KIFAP3 KIT KITLG KLC1 KLHL13 KMO KRT222 KSR2 L1CAM LAMP5 LANCL3 LDB2 LDOC1 LGI1 LGI2 LHX6 LINGO2 LMO7 LNX1 LONRF2 LRCH2 LRFN5 LRRC2 LRRC39 LRRC49 LRRC7 LRRC8B LRRN3 LRRTM2 LRRTM3 LRRTM4 LSAMP LYPD6 LYPD6B MACROD2 MAGEE1 MAGEL2 MAGI1 MAL2 MAP1B MAP2 MAP3K21 MAP3K9 MAP6 MAP7D2 MAP9 MARK1 MCF2 MDGA2 MDH1 ME3 MEPE MGAT4C MICAL2 MINAR1 MLLT11 MLLT3 MORN4 MPPED1 MRAP2 MTUS2 MYO16 MYO5A MYT1L NAALAD2 NAP1L2 NAP1L3 NAP1L5 NAPB NBEA NCALD NCDN NDNF NDRG4 NDST3 NDST4 NECAB1 NECAP1 NEDD4L NEFH NEFL NEFM NEGR1 NEK10 NELL1 NELL2 NETO1 NETO2 NEUROD6 NEXMIF NHS NLGN1 NLGN4Y NME5 NMNAT2 NNAT NOL4 NOS1AP NPAP1 NPAS2 NPAS4 NPR3 NPTX1 NPTX2 NPY1R NR2F2 NREP NRG1 NRG3 NRIP3 NRSN1 NRSN2 NRXN1 NRXN3 NSF NSG1 NSG2 NT5DC3 NTN4 NTRK3 NUDT10 NUDT11 NXPH1 NYAP2 OLA1 OLFM1 OLFM3 OPCML OPRK1 OPRM1 OSBPL10 OSBPL3 OXCT1 OXR1 PAK1 PAK3 PAK5 PALM2AKAP2 PAM PARM1 PCDH11X PCDH11Y PCDH18 PCDH19 PCDH8 PCDHAC2 PCLO PCP4 PCP4L1 PCSK2 PDE10A PDE1B PDE2A PDE3A PDP1 PDYN PEG10 PEG3 PENK PGAP4 PGM2L1 PHTF1 PHYHIP PIP5K1B PKNOX2 PKP2 PLCB1 PLCB4 PLCH1 PLCXD3 PLD5 PLEKHA5 PLK2 PLPPR4 PLPPR5 PLS1 PLS3 PLXNA4 PLXNC1 PNMA2 PNMA8A PNOC POLR3A PPARGC1B PPM1E PPM1H PPME1 PPP2R2B PREPL PRKAA2 PRKAR2B PRKCB PRKCE PRLHR PRMT8 PROX1 PRR16 PRRG3 PTCHD4 PTGFR PTHLH PTPN3 PTPN5 PTPRD PTPRN PTPRN2 PTPRO PTPRR PTPRT R3HDM1 RAB15 RAB27B RAB3A RAB3B RAB3C RAB3IP RAB6B RALYL RANBP17 RASD2 RASGRF1 RASGRF2 RBFOX1 RBFOX2 RBM11 RBM24 RCAN2 REEP1 REEP5 RELN REPS2 RGMB RGS12 RGS4 RGS5 RGS6 RGS7 RGS7BP RGS8 RHBDD2 RIC3 RIMBP2 RIMKLA RIMS2 RIMS3 RIPOR2 RNF150 RNF175 RNF180 RNF207 ROBO1 ROBO2 RPH3A RPS6KA6 RRAGD RSPO2 RTN1 RTN3 RUNX1T1 RUSC1 RXFP1 RYR2 RYR3 SAMD12 SCAI SCAMP5 SCG2 SCG5 SCN1A SCN2A SCN2B SCN3A SCN3B SCN7A SCN8A SCN9A SEC61A2 SERPINI1 SERTM1 SETBP1 SEZ6 SEZ6L SGSM1 SH2D5 SH3GL2 SHANK2 SHC3 SHISA9 SIAH3 SIDT1 SLC10A4 SLC12A5 SLC16A14 SLC16A7 SLC17A7 SLC22A17 SLC24A3 SLC24A4 SLC25A12 SLC25A14 SLC25A4 SLC26A4 SLC26A8 SLC2A13 SLC32A1 SLC35F3 SLC35F4 SLC37A3 SLC38A1 SLC44A5 SLC47A1 SLC4A10 SLC4A3 SLC4A8 SLC60A1 SLC6A1 SLC6A15 SLC6A17 SLC7A14 SLC9A2 SLC9B2 SLIT1 SLIT2 SLITRK1 SLITRK3 SLITRK4 SLITRK5 SNAP25 SNAP91 SNCA SNRPN SNTG1 SNU13 SNX10 SOBP SORCS1 SORCS3 SOX11 SP8 SP9 SPHKAP SPINT2 SPOCK1 SRGAP3 SRRM3 SRRM4 SRSF12 SS18L1 SST SSTR2 SSX2IP ST6GALNAC5 ST8SIA1 ST8SIA3 ST8SIA5 STAT4 STEAP2 STMN1 STMN2 STMN3 STOX2 STS STXBP1 STXBP5L SULT4A1 SUSD4 SV2A SV2B SV2C SVEP1 SVOP SYBU SYN1 SYN2 SYNGR3 SYNPR SYP SYT1 SYT10 SYT13 SYT14 SYT16 SYT17 SYT4 SYTL5 TAC1 TAC3 TACC2 TACR1 TAFA2 TAGLN3 TARBP1 TBC1D24 TBC1D30 TBC1D9 TBR1 TCEAL2 TCEAL5 TCEAL6 TCEAL7 TENM1 TENM2 TENM3 THRB THSD7A THSD7B THY1 TMEFF2 TMEM130 TMEM132B TMEM132D TMEM14A TMEM178A TMEM178B TMEM196 TMEM200C TMEM35A TMTC1 TOX3 TRANK1 TRHDE TRIM23 TRIM36 TRIM9 TRMT9B TRPC4 TSHZ2 TSPAN13 TSPAN5 TSPAN7 TSPYL2 TSPYL4 TTC39B TTC39C TTC9 TUB TUBA4A TUBB2A TUSC3 UBE2QL1 UBE2T UCHL1 UNC13A UNC13C UNC5D UNC79 UNC80 UPP1 USP9Y VAMP4 VAT1L VDAC3 VIP VLDLR VSNL1 VSTM2A VWC2 VWC2L VWDE WASF1 WDR17 WIPF3 WNT10B WSCD2 XK XKR4 YWHAG YWHAH ZCCHC12 ZIM2 ZMAT4 ZNF112 ZNF25 ZNF273 ZNF385B ZNF385D ZNF483 ZNF519 ZNF536 ZNF667 ZNF804A ZNF804B ZNF91
